Paper: PMC10763027
Gene lists read by software from the paper's tables and supplementary files (Rummagene). Names were converted to human gene symbols, whatever the organism studied; row order is not kept.

Column: 12916_2023_3218_MOESM1_ESM.docx-5-Gene
Caption: genetic instruments must be independent of the outcome given the exposure (the exclusion-restriction assumption) [**1**]  Additional file 1: Supplementary Methods. Flow chart of instrument selection and study design. Figure S1. Associations of BBs and CCBs using SNPs selected from LD threshold at r2< 0.01 in the European population. Two SNPs were used for genetic proxies for BBs and 8 SNPs were used for genetic proxies for CCBs. Figure S2. MR analysis for CCBs excluding pleiotropic SNPs related to CACNA1C gene in the European population and excluding pleiotropic SNPs related to CACNAB2 gene in the East Asian population. 22 SNPs served as genetic instruments in the European population and 14 SNPs served as genetic instruments in the East Asian population. Figure S3. MR analysis for CCBs excluding pleiotropic SNPs related to BMI. After removing rs3821843 and rs10828399 for Europeans and rs61842677 for East Asians related to BMI, 22SNPs served as genetic instruments in the European population and 20 SNPs served as genetic instruments in the East Asian population. Figure S4. MR sensitivity analysis for CCBs excluding pleiotropic SNPs related to cause of death. After removing two SNPs (rs113210396 and rs72786098) related to cause of death for the European population, 22SNPs served as genetic instruments for CCBs. Figure S5. MR sensitivity analysis for CCBs excluding pleiotropic SNPs related to BMI, CACNA1C gene, and cause of death. After removing all six SNPs related to CACNA1C, BMI and cause of death for the European population, 18 SNPs served as genetic instruments for CCBs. Figure S6. Associations of CCBs using SNPs selected from LD threshold r2< 0.01 and excluded pleiotropic SNPs related to BMI and CACNA1C gene. After removing 2 SNPs related to risk genes and potential confounder BMI for the European population, 6 SNPs served as genetic instruments. Figure S7. MR analysis of gene-specific effects of CCBs. Nsnp (column 4) indicates the number of SNPs aggregated for each gene targeted region of CCBs. Figure S8. Visual representation of the MR-Egger estimates of the genetic associations of CCBs with BD and SCZ. Figure S9. Bayesian colocalization test of ACEIs with schizophrenia. Panel A: The posterior probability for the distinct causal variants model (PPH3) is 0.011. The posterior probability for the model with a shared causal variant (PPH4) is 0.98. Panel B: The posterior probability for the distinct causal variants model (PPH3) is 0.054. The posterior probability for the model with a shared causal variant (PPH4) is 0.35. Table S1. Information on genetic instruments. Table S2. Power calculation. power calculation for detectable odds ratio (per 5 mmHg lower in SBP) at 80% power. The R2 was calculated as beta2* 2 * MAF * (1-MAF), where beta is the SNP-outcome association standardized to the phenotypic variance and MAF is the minor allele frequency of the SNP. The R2 for ACEI among Europeans is 0.0015, and among the East Asians is 0.0016. The R2 for B [...]
Genes (5): ADRA1A, ADRA1B, ADRB1, ADRB2, ADRB3

Column: 12916_2023_3218_MOESM1_ESM.docx-8-Gene
Genes (5): CACNA1C, CACNA1D, CACNA1S, CACNB2, CACNB4

Column: 12916_2023_3218_MOESM1_ESM.docx-10-Gene
Genes (7): CACNA1C, CACNA1D, CACNA1G, CACNA1H, CACNA2D2, CACNB2, CACNB3

Column: 12916_2023_3218_MOESM1_ESM.docx-11-Gene
Genes (6): CACNA1C, CACNA1D, CACNA2D2, CACNB2, CACNB3, SLC12A3
